Paper: PMC12143990 (part 4 of 4)
Gene lists read by software from the paper's tables and supplementary files (Rummagene). Names were converted to human gene symbols, whatever the organism studied; row order is not kept.

Column: 401_2025_2901_MOESM2_ESM.xlsx-S20-Unnamed_1
Genes (1684): AAAS, AAGAB, AARSD1, ABCA2, ABCB6, ABCB9, ABCC10, ABCD4, ABCE1, ABHD10, ABHD12, ABHD14A-ACY1, ABHD17A, ABTB1, ACAA1, ACAA2, ACAP3, ACBD7, ACIN1, ACOT8, ACOX3, ACSL1, ACTA2, ACTL6B, ACTN1, ACTN4, ACTR1B, ACTR3B, ACYP1, ADAM11, ADAM15, ADAM23, ADARB2, ADCY2, ADD1, ADD3, ADGRB1, ADGRB2, ADGRE5, ADGRL3, ADIPOR1, ADIPOR2, ADK, ADNP, ADSS2, AFDN, AFMID, AGAP1, AGAP3, AGRN, AGTPBP1, AHSA1, AIFM3, AIG1, AIP, AK1, AK9, AKAP8L, AKAP9, AKIP1, AKIRIN1, AKR1C3, AKT1, AKT3, ALDH1A1, ALDH3A2, AMPD2, AMZ2, ANK2, ANK3, ANKLE2, ANKRD11, ANKRD13B, ANKRD16, ANKRD17, ANKRD18A, ANKRD24, ANKRD28, ANKRD6, ANLN, ANTKMT, ANXA7, AOPEP, AP1B1, AP1S1, AP1S2, AP2S1, AP3B1, AP3D1, AP3S1, AP5S1, APBB1, APBB2, APC, APEH, APH1A, APLN, APLP1, APLP2, APP, APRT, APTX, ARFGAP2, ARFIP2, ARFRP1, ARHGAP10, ARHGAP21, ARHGAP23, ARHGAP32, ARHGAP44, ARHGEF10L, ARHGEF11, ARHGEF37, ARHGEF9, ARL16, ARL2, ARL6IP4, ARL6IP6, ARL8B, ARMC10, ARMCX5-GPRASP2, ARRB1, ARRB2, ART3, ARVCF, ASB3, ASH2L, ASIC3, ASPH, ASPHD1, ASPNAT, ASPSCR1, ATAD3B, ATG13, ATG4C, ATG7, ATL1, ATN1, ATOSA, ATOX1, ATP13A2, ATP1A2, ATP1B3, ATP2B2, ATP2B3, ATP2C1, ATP5MC2, ATP5MF, ATP5MJ, ATP5MK, ATP5PO, ATP6AP2, ATP9B, ATPAF1, AUP1, AURKAIP1, AZGP1, AZIN2, B3GAT1, B4GALT7, BABAM1, BACC1, BAD, BAIAP2, BAP1, BAX, BAZ1B, BBIP1, BCAS1, BCAS2, BCCIP, BCL11A, BCR, BCS1L, BDH2, BEST1, BEX4, BID, BIN1, BLOC1S1, BLOC1S2, BLOC1S5, BOK, BOLA2-SMG1P6, BORCS8-MEF2B, BPTF, BRD10, BRD8, BRD9, BRF1, BRMS1L, BRSK1, BRSK2, BRWD1, BSCL2, BUB3, BUD23, C11orf58, C12orf76, C19orf12, C19orf47, C19orf53, C1orf35, C6orf136, CA11, CA14, CABP1, CACFD1, CACNA1A, CACNA2D1, CACNG3, CACNG7, CACYBP, CADM1, CADPS, CADPS2, CALML4, CAMK1, CAMK2A, CAMK2B, CAMK2G, CAMK2N1, CAMLG, CAMSAP2, CAMTA2, CAPN15, CAPN3, CARD19, CARM1, CARMIL2, CARNS1, CARS1, CARS2, CAST, CBR4, CBX7, CBY1, CC2D1B, CCDC106, CCDC124, CCDC136, CCDC163, CCDC88A, CCM2, CCM2L, CCNH, CCNQ, CCZ1B, CD151, CD163L1, CD22, CD320, CD44, CD46, CD47, CD82, CD99, CD99L2, CDC16, CDC42EP4, CDC42SE2, CDK11B, CDK16, CDK18, CDK19, CDK2AP1, CDK5, CELF2, CELF5, CELF6, CENPX, CEP192, CEP290, CEP57, CEP68, CERCAM, CERS1, CERS4, CES4A, CFAP119, CFAP68, CFC1, CFC1B, CFH, CFL1, CFL2, CHADL, CHCHD5, CHD1, CHD5, CHMP5, CHN2, CHORDC1, CIAO2B, CIB1, CIRBP, CIZ1, CKB, CKS1B, CLASP2, CLASRP, CLCC1, CLDND1, CLEC16A, CLEC2L, CLIP1, CLIP2, CLK2, CLMB, CLN3, CLN6, CLPX, CLSTN1, CLTA, CLTB, CLTC, CNDP2, CNIH2, CNN3, CNTN2, COBL, COG7, COMMD3, COMMD4, COMMD6, COMMD9, COMT, COPB2, COPS4, COPS7A, COPS9, COQ4, COQ7, COX11, COX14, COX16, COX17, COX6B1, COXFA4L2, CPNE1, CPNE2, CPNE6, CPT1A, CPT1C, CRACDL, CRAT, CREBZF, CRELD1, CREM, CRIP2, CRLS1, CRTC1, CRYAB, CRYL1, CRYZ, CRYZL1, CSAD, CSF1R, CSNK1A1, CTDSP2, CTTNBP2, CUL1, CYB5R2, CYRIB, CYTH2, CZIB, DAAM2, DAG1, DAP3, DAZAP1, DBI, DBN1, DBNDD2, DCAF16, DCLK1, DCLK2, DCTN1, DCTN2, DCTN3, DCUN1D1, DDA1, DDOST, DDR1, DDX1, DDX10, DDX19B, DDX39A, DDX39B, DDX42, DECR2, DENND5A, DEPDC5, DERL1, DGCR6, DGCR6L, DGKG, DGUOK, DHODH, DHRS12, DHRS3, DHRS4, DHX36, DIMT1, DIPK1B, DIS3, DKK3, DLG1, DLG3, DLG4, DLGAP3, DLGAP4, DMAC2, DMPK, DMRTC1B, DMTN, DNAJB2, DNAJC15, DNAJC17, DNAJC19, DNAJC2, DNAJC4, DNM1, DNM1L, DNM3, DOC2A, DOCK1, DOCK10, DOCK3, DOCK7, DPF2, DPYSL4, DRG2, DST, DTNA, DTNB, DUS4L-BCAP29, DUSP3, DUT, DVL1, DYNC2I2, DYNC2LI1, DYNLL1, DYNLL2, DYNLRB1, DYRK4, DZIP3, EBPL, ECHDC2, ECHS1, ECI2, ECSIT, EEF1AKMT2, EFHC1, EFHD2, EFTUD2, EGLN3, EHBP1, EHMT2, EIF2AK4, EIF2B5, EIF2D, EIF3C, EIF3K, EIF3M, EIF4ENIF1, EIF4G1, EIF5, ELAVL3, ELFN2, ELMOD3, ELOB, ELOVL1, ELP4, EMC10, EMC2, EMC3, EMID1, ENAH, ENKD1, ENPP2, ENTREP3, ENY2, EPB41L1, EPB41L3, EPHX1, EPS15L1, ERCC1, ERI3, ERLEC1, ERLIN2, ERMARD, ETHE1, ETNPPL, EVL, EWSR1, EXOC4, EXOC7, EXOSC1, EXTL1, EXTL2, FABP3, FAIM2, FAM107A, FAM120AOS, FAM131A, FAM13B, FAM149A, FAM163B, FAM168A, FAM171A1, FAM177A1, FAM184A, FAM193B, FAM204A, FAM219A, FAM219B, FAM241B, FAM3A, FAM81A, FANCG, FASTKD1, FASTKD4, FAXDC2, FBH1, FBL, FBRSL1, FBXL6, FBXO2, FBXO44, FBXO7, FBXW11, FCGR3A, FCHO1, FDPS, FEZ1, FEZ2, FGF1, FGFR1, FGFR2, FHIT, FHOD1, FIP1L1, FIS1, FKBP5, FKBP8, FLNA, FLOT1, FLYWCH1, FMNL1, FNTA, FOLH1, FPGS, FRRS1L, FSCN1, FSD1, FUS, FUZ, FXYD1, FXYD5, FYN, GAB2, GABBR1, GAK, GALNT13, GALNT8, GALNT9, GANAB, GAS2L1, GATD1, GDAP1L1, GFPT2, GGA1, GGT5, GIGYF2, GIPC1, GIT1, GKAP1, GLIPR2, GLYR1, GMFB, GNAI2, GNAS, GNB1, GNB1L, GNG5, GNG7, GOLGA4, GOSR2, GPM6B, GPRASP2, GPRC5B, GPSM2, GPX4, GRHPR, GRIN1, GRK2, GRM3, GSN, GSTA4, GTF2F1, GTF2H2, GTF2H2C, GTF2H5, GTF2I, GTF2IRD1, GTF3A, GTPBP1, GUK1, GUSB, H2AZ2, HACL1, HAGH, HAP1, HAPLN2, HCFC1R1, HCFC2, HDAC10, HDAC11, HDAC3, HEATR5B, HECTD4, HEMK1, HEXA, HEXD, HEY2, HHATL, HID1, HIF3A, HIGD1A, HIGD1B, HIP1R, HIPK2, HIRA, HLA-A, HM13, HMGB1, HNRNPA1, HNRNPC, HNRNPD, HNRNPH1, HP, HP1BP3, HPS1, HPS5, HR, HS1BP3, HSD17B14, HSD17B4, HSD17B6, HSD3B7, HSF1, HSF4, HSP90AA1, HSPA12B, HSPE1, HSPH1, HTRA1, HTRA2, ICA1L, ID4, IDI1, IDS, IFI27L1, IFI27L2, IFNAR2, IFT22, IFT25, IFT27, IFT52, IK, IKBKG, IL17RC, IL32, ILF3, ILK, IMMP1L, IMPDH2, INCENP, INF2, ING4, ING5, INO80C, INTS10, INTS11, IP6K2, IPO7, IQCJ-SCHIP1, IQSEC1, IQSEC2, IRF3, IRF9, ISOC2, ITGB1, ITGB1BP1, ITGB3BP, ITGB4, ITM2A, ITPA, ITPR1, ITPRID2, ITSN1, IVD, IZUMO4, JAK1, JAKMIP2, JMJD6, JMJD8, JOSD2, KALRN, KANSL3, KAT2B, KAT5, KAT6B, KATNBL1, KCNAB2, KCNH3, KCNMA1, KCNN1, KCNQ2, KCTD3, KDM3B, KEAP1, KIAA0408, KIF19, KIF1A, KIF21A, KIF6, KLC1, KLC2, KLF15, KLHDC4, KLHL5, KLRC2, KMT5A, KNDC1, KPNA5, KPTN, KTN1, LAMP2, LAMTOR2, LAMTOR3, LAMTOR4, LARP1, LARS1, LAS1L, LENG8, LETMD1, LGI3, LHX2, LIMCH1, LIN37, LIN7B, LIPE, LLGL1, LMF2, LMTK1, LOC102723553, LOC102724023, LOC102724594, LONP2, LPAR1, LPIN1, LRCH4, LRP8, LRRC20, LRRC24, LRRC27, LRRC32, LRRC4B, LRRC51, LRRC75B, LRRFIP2, LRSAM1, LSM14B, LSM5, LTBP3, LTBP4, LUC7L, LUC7L2, LUC7L3, LY6E, LYRM2, LZIC, LZTS2, LZTS3, MACF1, MACROH2A1, MAD1L1, MAG, MALSU1, MAN1B1, MAN2A2, MAOB, MAP2K1, MAP2K2, MAP3K10, MAP4, MAP4K4, MAP4K5, MAP7D1, MAPDA, MAPK10, MAPK11, MAPK3, MAPK9, MAPKAP1, MAPKAPK3, MAPRE3, MAPT, MARCHF2, MARCHF7, MARCHF8, MARK3, MARK4, MARS1, MATK, MATR3, MAZ, MBD1, MBD3, MBP, MCAM, MCF2L, MCM7, MCRIP1, MCRIP2, ME2, MEAF6, MED15, MED24, MED27, MED4, MEF2D, MEGF6, METTL23, METTL26, METTL2B, MFSD12, MGAT4B, MGRN1, MIA2, MIB2, MICAL3, MICU3, MID1IP1, MITD1, MKNK2, MMAB, MMP17, MOB1A, MOBP, MOG, MOK, MPDZ, MPND, MPV17, MRO, MRPL2, MRPL20, MRPL22, MRPL23, MRPL38, MRPL43, MRPL47, MRPL52, MRPS10, MRPS15, MRPS18B, MRPS18C, MRPS25, MRPS33, MSI2, MSTO1, MT3, MTCH2, MTFR1L, MTG1, MTHFD1, MTHFD2L, MTIF3, MTMR1, MTMR3, MTO1, MTRES1, MTREX, MTSS2, MTUS1, MTX2, MX1, MXI1, MYBPC1, MYL5, MYL6, MYO6, MYOM1, MYOT, MYRF, N4BP2L2, NAA38, NAB2, NACA, NADK, NADSYN1, NAGK, NAIP, NAP1L4, NAPA, NASP, NAT14, NAV1, NBN, NBPF1, NCAM1, NCAPD2, NCKAP1, NCOR2, NDEL1, NDRG2, NDRG4, NDST1, NDUFA11, NDUFA3, NDUFA5, NDUFAF1, NDUFAF5, NDUFAF6, NDUFB5, NDUFB6, NDUFS2, NDUFS4, NDUFS8, NDUFV3, NECAP2, NEDD8, NEMF, NEURL1, NFIC, NFIX, NHERF2, NICN1, NIN, NIPAL3, NISCH, NME2, NME4, NMNAT1, NMNAT2, NMRAL1, NMT2, NOC2L, NOC4L, NOP56, NOTCH1, NOTCH2NLA, NPAS3, NPDC1, NPIPA9, NPIPB8, NPL, NPM1, NPM2, NPTN, NR1D2, NRAS, NRN1, NRXN1, NSMCE4A, NT5C3B, NTPCR, NUB1, NUBP2, NUDT1, NUDT14, NUDT22, NUDT5, NUMA1, NUP188, OARD1, OBSL1, OCEL1, OCIAD2, ODF2L, OGDHL, OGFRL1, OMG, OPALIN, OPHN1, ORC3, OSBPL1A, OSBPL9, OSTC, OXCT1, P3H4, P4HTM, PABIR2, PACC1, PACRGL, PACS2, PAIP1, PAIP2B, PALM, PAN2, PANK3, PARP1, PARP6, PATL1, PAX6, PC, PCBP2, PCBP3, PCBP4, PCGF5, PCM1, PCNP, PCSK6, PDAP1, PDCD10, PDCD4, PDCD6, PDE4DIP, PDE8A, PDE9A, PDLIM2, PDLIM7, PDS5B, PDXDC1, PDZD4, PEBP4, PEF1, PEG3, PET100, PEX16, PEX19, PEX5, PFDN1, PFKP, PGAM1, PGAP2, PGS1, PHB2, PHC1, PHC2, PHF14, PHF2, PHF21A, PHF24, PHLDB1, PHLDB3, PHYKPL, PICALM, PICK1, PIDD1, PIERCE1, PIEZO1, PIGX, PIH1D1, PIKFYVE, PIP4P2, PIP5K1C, PITPNM1, PKD1, PKNOX1, PKP4, PLA2G12A, PLA2G4C, PLCB2, PLD3, PLEKHA5, PLEKHA6, PLEKHB1, PLLP, PLOD3, PLP1, PLSCR4, PLXNB3, PLXND1, PMF1-BGLAP, PMP2, PMPCB, PNKD, PNPT1, POGK, POLA2, POLB, POLE4, POLR2F, POLR2I, POLR2J3, POLR3GL, POMT2, PPARA, PPARD, PPDPF, PPFIA1, PPFIA3, PPFIA4, PPFIBP1, PPIA, PPIL1, PPIL6, PPP1R12B, PPP1R12C, PPP1R15B, PPP1R1A, PPP1R9A, PPP2R1B, PPP2R2B, PPP2R3C, PPP2R5A, PPP3CA, PPP3CC, PPP4R3B, PPP5C, PPP6C, PRCD, PRCP, PRDX5, PRELID3A, PREX1, PRKCSH, PRODH, PRPF31, PRPF38B, PRPF40B, PRRC2A, PRRC2B, PRRC2C, PRUNE2, PSD, PSEN2, PSIP1, PSMA3, PSMB10, PSMC6, PSMD4, PSMD6, PSME1, PSMF1, PSPC1, PSTPIP1, PTEN, PTGDS, PTGES3, PTP4A2, PTP4A3, PTPA, PTPN23, PTPRN, PUM1, PWWP2B, PYCR1, PYGB, PYM1, PYROXD2, QDPR, QKI, QSOX1, QTRT1, RAB11FIP3, RAB15, RAB1A, RAB22A, RAB34, RAB3GAP1, RAB40B, RAB4A, RAB5C, RABGAP1, RAD23B, RAI1, RALB, RALGDS, RALGPS1, RALY, RAN, RANBP3L, RANGAP1, RAP1GAP, RAPGEFL1, RARRES2, RASA4, RASA4B, RASGEF1B, RASGRF1, RASSF2, RASSF4, RBIS, RBM23, RBM26, RBM3, RBM39, RBM4, RBM42, RBM5, RBPJ, RCC1, RCE1, RECQL5, REEP2, REEP5, RELL2, REPS1, RER1, REX1BD, REXO1, RFFL, RGN, RHBDD3, RHOA, RHOC, RHOQ, RHOT2, RHPN1, RIF1, RIN1, RMDN1, RMP64, RNF126, RNF14, RNF149, RNF157, RNF167, RNF19B, RNF20, RNF8, RNH1, RNPC3, RNPS1, ROM1, RPAIN, RPL10, RPL17-C18orf32, RPL28, RPL41, RPL5, RPL6, RPL9, RPLP0, RPN2, RPP21, RPS12, RPS3, RPS4Y1, RPS6KA2, RPS6KB2, RPS8, RPUSD1, RRN3, RRP1, RRP8, RSAD1, RSKR, RSPRY1, RSRP1, RSU1, RTF1, RTF2, RTN3, RTN4, RTN4IP1, RUBCN, RUNDC3A, RUSC1, RWDD1, RYR1, S100A1, S100A13, S100A4, SAC3D1, SAMD14, SAMD4A, SAP30, SAP30BP, SAP30L, SARS1, SAT2, SCAF1, SCAMP3, SCARA3, SCPEP1, SCRIB, SDCCAG8, SDF2, SDR39U1, SEC11C, SEC14L1, SEC14L2, SEC31A, SEC62, SECISBP2L, SEH1L, SELENOM, SELENOP, SEM1, SEMA4D, SEMA6A, SENP5, SEPTIN10, SEPTIN4, SEPTIN8, SERGEF, SERHL2, SERP2, SERPINB1, SESTD1, SETD5, SEZ6L2, SF3A3, SF3B3, SF3B6, SGCE, SGK1, SH2B1, SH3BGR, SH3BP1, SH3BP2, SH3GL3, SH3GLB2, SH3YL1, SHANK1, SHISA4, SHROOM1, SHTN1, SIGIRR, SIKE1, SIL1, SIPA1L1, SIRT2, SIRT5, SIX5, SKIC8, SLC12A5, SLC20A2, SLC22A17, SLC25A19, SLC25A23, SLC25A40, SLC25A48, SLC29A2, SLC2A11, SLC2A8, SLC31A1, SLC35F6, SLC35H1, SLC38A6, SLC39A11, SLC39A13, SLC39A4, SLC44A1, SLC45A1, SLC48A1, SLC50A1, SLC5A11, SLC66A2, SLC68A1, SLC6A11, SLC6A13, SLC8A1, SLCO1A2, SLCO1C1, SLCO4A1, SLMAP, SLTM, SMARCA4, SMARCC2, SMARCD1, SMARCD3, SMARCE1, SMG6, SMG7, SMIM11, SMN1, SMN2, SMOX, SMS, SNAP23, SNAP25, SNAP47, SNAPC5, SNORC, SNRNP70, SNRPA1, SNRPB, SNRPC, SNUPN, SNX17, SNX19, SNX22, SNX25, SNX5, SOBP, SOHLH1, SORBS1, SP3, SPACA6, SPAG1, SPAG16, SPAG9, SPG21, SPIN2B, SPIRE1, SPOCK3, SPP1, SPTAN1, SPTBN2, SPTBN4, SRCIN1, SRGAP3, SRPK2, SRRD, SRSF1, SRSF2, SRSF5, SRSF7, SSBP3, SSBP4, SSR4, ST18, ST3GAL5, ST6GALNAC6, STARD10, STARD3, STARD3NL, STK24, STK25, STK32C, STK39, STMN2, STMN4, STOML1, STRADA, STRAP, STRBP, STRIP1, STRN4, STX12, STXBP1, STXBP3, SULF2, SULT1A4, SUN1, SUN2, SUPT5H, SWI5, SYAP1, SYNE1, SYNGAP1, SYNGR1, SYNGR2, SYNJ2, SYP, SYT11, SYT3, SZRD1, TAB3, TACC1, TADA3, TAF12, TAF15, TAFAZZIN, TALDO1, TARDBP, TARS2, TATDN1, TBC1D17, TBC1D3C, TBC1D7, TBCB, TBK1, TBKBP1, TCAF1, TCEA2, TCEAL4, TCF3, TCF4, TCFL5, TCP1, TEAD2, TECR, TEDC1, TELO2, TEPSIN, TERF1, TESK1, TESPA1, TEX2, TEX26, TEX261, TEX30, TFCP2, TFE3, TFEB, TGFB3, TGOLN2, THAP4, THOP1, THRA, THTPA, THUMPD3, TJAP1, TJP1, TLE1, TLE5, TLK2, TM7SF2, TM9SF2, TMC6, TMEM107, TMEM123, TMEM125, TMEM127, TMEM134, TMEM144, TMEM145, TMEM14B, TMEM150C, TMEM151B, TMEM164, TMEM165, TMEM184B, TMEM248, TMEM259, TMEM42, TMEM50B, TMEM51, TMEM59, TMEM63B, TMEM98, TMPRSS5, TNFSF12, TNK2, TNS2, TNXB, TOMM34, TOMM40L, TP53TG5, TPD52, TPD52L1, TPGS2, TPM1, TPM2, TPM3, TPP1, TPPP3, TPRA1, TPRN, TRAFD1, TRAK2, TRAPPC1, TRAPPC12, TRAPPC13, TRAPPC2L, TRAPPC5, TRAPPC6B, TRIM16, TRIM47, TRIP4, TRMT1L, TRMU, TRNAU1AP, TRPM2, TSC22D1, TSC22D3, TSC22D4, TSLIG1, TSNARE1, TSPAN15, TSPAN4, TSPO, TSPOAP1, TTC3, TTC7B, TTYH1, TTYH3, TUBB4A, TUBGCP2, TUBGCP6, TULP4, TWF1, TXN, TXNDC12, TXNL4A, TXNRD2, TYMP, TYRO3, U2AF1, U2AF2, UBAC2, UBALD1, UBAP2L, UBE2B, UBE2I, UBE3C, UBL5, UBP1, UBQLN4, UCKL1, UFC1, UNC119, UNC50, UPP1, UQCR10, UQCRC2, USH1C, USP16, USP20, USP33, USP34, USP5, UTP23, UTP6, VCP, VEGFB, VKORC1, VPS35, VSTM2A, VSTM2L, VTI1B, VWA1, VWF, WAC, WASF3, WBP1, WDR18, WDR19, WDR44, WDR59, WDR70, WFDC1, WIZ, WNK1, WWC1, XPA, XPC, YDJC, YIF1B, YIPF2, YJEFN3, YJU2B, YKT6, YPEL5, YWHAE, YY1AP1, ZBED11, ZBED5, ZBTB25, ZBTB7A, ZCWPW1, ZDHHC16, ZDHHC3, ZDHHC8, ZER1, ZFAND1, ZFPL1, ZFYVE21, ZFYVE27, ZHX2, ZHX3, ZMAT2, ZMIZ2, ZNF207, ZNF316, ZNF362, ZNF365, ZNF384, ZNF385A, ZNF385B, ZNF415, ZNF428, ZNF506, ZNF517, ZNF530, ZNF577, ZNF655, ZNF664, ZNF692, ZNF721, ZNF746, ZNF761, ZNF814, ZNF98, ZNRF1, ZSCAN18, ZSWIM7

Column: 401_2025_2901_MOESM2_ESM.xlsx-S21-Unnamed_1
Genes (779): AACS, ABCA3, ABCA8, ABCC10, ABCD4, ABHD10, ABHD8, ACAP3, ACBD7, ACVR1, ADAM11, ADAM15, ADARB1, ADD1, ADGRB2, ADHFE1, ADIPOR1, ADORA2B, AFMID, AGAP3, AGFG1, AHNAK, AIFM3, AIG1, AK5, AKAP11, AKIP1, AKR7A2, AKT1, ALG1, AMPD2, ANAPC16, ANK2, ANKRD24, ANKRD6, ANLN, ANXA6, AP1AR, AP1B1, AP3D1, AP3S1, AP4M1, APBB1, APLP1, APLP2, APMAP, APP, ARF3, ARFGAP2, ARFIP2, ARHGAP21, ARHGAP23, ARHGAP32, ARHGEF37, ARMC10, ARMCX3, ARPP19, ARRB2, ASL, ASPH, ASPHD1, ATAD3A, ATG9A, ATP1B3, ATP5F1C, ATPAF1, AXIN1, AZIN1, B3GAT1, BACC1, BAG6, BAIAP2, BBX, BCAP29, BCAR1, BCAS1, BCAS2, BCCIP, BCL7C, BDH2, BET1, BEX4, BIN1, BLOC1S1, BNIP2, BPGM, BPTF, BRSK1, BRSK2, BSCL2, BTN2A1, C11orf58, C22orf39, C4A, C6orf62, CABIN1, CABP1, CACNG7, CACYBP, CADM1, CAMK1, CAMK2B, CAMK2G, CAMK2N1, CAMLG, CANT1, CAPN3, CARMIL2, CARNS1, CARS1, CBLN2, CCDC106, CCDC136, CCDC88A, CCDC92, CCNH, CCNQ, CCP110, CD22, CD46, CDC14B, CDC16, CDC42BPA, CDC42BPB, CDK11A, CDK11B, CDK18, CDK5, CDK5RAP2, CELF6, CELSR2, CEP68, CERCAM, CERS1, CERS2, CES4A, CFI, CHADL, CHCHD3, CHD2, CHDH, CHMP2B, CHN2, CHORDC1, CHTF8, CIRBP, CIT, CKS1B, CLASP2, CLBA1, CLCC1, CLCN6, CLDND1, CLEC2B, CLSTN1, CLTC, CNIH3, CNNM3, CNOT1, CNOT2, CNPPD1, CNTN2, CNTNAP1, COG6, COL16A1, COMMD3, COMMD4, COMMD6, COPE, COPS4, CORO2B, CPNE1, CPNE5, CPNE6, CPT1C, CRCP, CREM, CRLS1, CRYL1, CSNK2B, CTDP1, CTDSP2, CTNND1, CTSB, CTSZ, CYRIB, DAG1, DAP3, DBNDD2, DCAF6, DCTN3, DCTN4, DDA1, DDX24, DDX25, DDX41, DDX42, DEGS2, DENND5A, DGCR6, DGCR6L, DHRS12, DIMT1, DIRAS2, DLG1, DLGAP4, DMAC2, DMTN, DNAJC1, DNAJC19, DNAJC8, DOC2A, DPP8, DPY30, DST, DTD1, DTNA, DUS4L-BCAP29, DYNLRB1, ECE2, ECHDC2, ECHS1, ECI2, EEF1AKMT2, EEF1D, EFHD2, EHMT1, EIF2AK1, EIF3C, EIF4G1, ELAVL4, ELMO2, ELOC, ELP2, EMID1, ENOPH1, ENOSF1, ENY2, EPB41L1, EPB41L3, ETFDH, ETNPPL, EVL, EXOC1, EXTL1, FAIM2, FAM107A, FAM13B, FAM153A, FAM168A, FANCL, FBXO17, FBXO42, FBXO44, FBXW4, FCGR3A, FCHO1, FGFR1, FHL2, FIP1L1, FIS1, FLYWCH1, FMNL1, FNTA, FPGS, FRMD8, FUZ, GABRA5, GALNT8, GARNL3, GIPC1, GKAP1, GLI4, GLT8D1, GLYR1, GMFB, GMPR, GNAS, GNPDA1, GOLGA3, GPALPP1, GRIN1, GSN, GTF2F1, GTF2H2, GTF2H2C, GTF2I, GTF3A, GTPBP3, GUK1, H2AZ2, HAPLN2, HAUS4, HBP1, HCFC1R1, HDAC11, HEBP1, HEMK1, HERC1, HEXA, HIF3A, HIGD1A, HINT3, HLA-A, HM13, HMGB1, HNRNPA1, HNRNPC, HNRNPD, HNRNPM, HNRNPR, HR, HSD17B14, HSF4, HSPH1, HTRA2, HVCN1, ICMT, IDH3B, IFT172, IFT22, IFT52, IFT81, IKBKG, ILF3, ILRUN, INF2, ING5, INPP4A, INSIG1, INTS11, IQCJ-SCHIP1, ITPR1, ITSN2, IZUMO4, JMJD8, KANK1, KANSL3, KAT2B, KAT5, KCNC3, KCNH3, KCNIP2, KCTD17, KCTD3, KIF13B, KIF16B, KIF17, KIF19, KIF1A, KIFC3, KLC1, KLHDC2, KLHL20, KLHL22, LAMTOR4, LAS1L, LDB3, LDLRAP1, LEPROT, LETMD1, LGALS9, LGI3, LMNA, LMO3, LMTK1, LOC102724594, LPAR1, LRRC42, LRRC4B, LRRC75B, LRRFIP2, LTAP1, LY6E, LYRM9, MACROH2A1, MADD, MALSU1, MAMLD1, MAMSTR, MAOA, MAP3K10, MAP4K4, MAPK3, MAPT, MARF1, MAX, MBD1, MBD3, MBP, MCAM, MCRIP1, MCRIP2, MEST, METTL23, METTL26, METTL5, MFF, MFSD12, MGLL, MIB2, MICAL1, MICU2, MIMS1, MINK1, MIS12, MKNK1, MKNK2, MLST8, MLXIPL, MMAB, MNMIP1, MOB1A, MOBP, MPV17, MRO, MRPL20, MRPL52, MRPS18C, MRPS2, MT3, MTA3, MTIF3, MTMR12, MTO1, MTSS2, MTX2, MYL5, MYL6, MYO18A, MYO6, MYOM1, MYOT, N4BP2L1, NAA38, NAB2, NADK, NAP1L4, NASP, NAV1, NBPF12, NBPF14, NBPF26, NBPF8, NCAM1, NCBP3, NCLN, NCOA1, NDRG2, NDUFAF8, NDUFB1, NDUFS8, NECAB2, NECAP2, NEDD8, NEK1, NFIC, NFIX, NIPAL3, NMNAT2, NOSIP, NOTCH1, NOTCH2NLA, NOVA1, NPIPA9, NPTN, NR2C1, NRXN1, NRXN2, NSL1, NSUN6, NT5C, NUBP2, OARD1, OGFRL1, OGG1, OMA1, OPALIN, ORAI3, P3H4, PACSIN1, PATL1, PCBP2, PCBP4, PCDHGC3, PCGF2, PCNP, PDAP1, PDE9A, PDLIM2, PDZD2, PEAK1, PET100, PEX19, PEX26, PEX5, PFKL, PGAM1, PGS1, PHC2, PHF7, PHYKPL, PICALM, PIGX, PIH1D1, PIK3C2A, PIK3C2B, PIKFYVE, PIPOX, PITPNB, PLD2, PLD3, PLEKHA6, PLEKHB1, PLSCR3, PLXNB3, PLXND1, PMS2, PODXL, POLB, POLR3GL, PPCS, PPDPF, PPIL3, PPIL6, PPIP5K1, PPM1B, PPP1R12C, PPP1R1A, PPP1R2, PQBP1, PRCP, PRKAA1, PRKACB, PRKCSH, PRODH, PRPF31, PRRC2C, PRUNE2, PSD, PSD2, PSIP1, PSMA3, PSMB10, PSMC6, PSME3IP1, PTGDS, PTP4A2, PTP4A3, PXK, PYROXD1, QDPR, QTRT1, R3HDM2, RAB10, RAB15, RAB1B, RAB3GAP1, RAB40B, RAB4A, RABL2B, RAC3, RALY, RAN, RAP1GAP, RAPGEF1, RASGRF1, RBM26, RBM3, RBM39, REPS2, RETSAT, REXO1, RGN, RHPN1, RIC8A, RMDN1, RNF6, RNF7, RNH1, RNPS1, RPAIN, RPL28, RPL7L1, RPLP0, RPP21, RPS12, RPS6KB2, RPS8, RPUSD1, RRP15, RSPH1, RSPRY1, RSRP1, RTF2, RTN3, RTN4, S100A13, SAC3D1, SARS1, SAT2, SCAMP3, SCOC, SDR39U1, SEC14L1, SELENOF, SEM1, SEMA4D, SEMA6A, SEPTIN10, SEPTIN8, SEPTIN9, SETD6, SEZ6L, SEZ6L2, SGK1, SGMS1, SH3BP2, SHANK1, SHANK3, SHTN1, SLC17A7, SLC25A39, SLC25A40, SLC35H1, SLC39A11, SLC66A1, SLC7A8, SLCO1A2, SLK, SLTM, SMARCD3, SMARCE1, SMOX, SNAP25, SNU13, SNX22, SNX30, SPACA6, SPAG16, SPATA20, SPIDR, SPINDOC, SPOCK3, SPPL2B, SRCIN1, SREBF1, SRSF1, SRSF10, SRSF7, SSBP3, SSBP4, SSH1, ST18, ST3GAL5, ST6GALNAC6, STARD10, STARD3NL, STK25, STMN2, STMN4, STOML1, SUGP2, SULT1A4, SVOP, SYNE1, SYNGAP1, SYT11, SYT13, TARP, TBC1D3, TBCD, TBK1, TCEAL4, TELO2, TERF1, TESK1, TESPA1, TEX261, TFEB, THEMIS, THNSL2, THTPA, TIAL1, TIMM44, TK2, TKFC, TLE4, TLK2, TM6SF1, TMC6, TMEM107, TMEM128, TMEM134, TMEM179, TMEM230, TMEM259, TMEM42, TMEM9B, TNFRSF25, TNPO2, TNRC6A, TNS2, TNXB, TOMM40L, TPCN1, TPD52L1, TPD52L2, TPM2, TPM4, TPRA1, TRAK2, TRAPPC12, TRAPPC2L, TRAPPC3, TRIM35, TRIM37, TRMT1L, TSC2, TSPAN15, TSPO, TSPOAP1, TTC19, TTC3, TTLL7, TUBB4A, TUBE1, TXNDC17, TYMP, U2AF1, UBAC1, UBAP2L, UBE2B, UBE2J2, UBL5, UBQLN1, UPF3A, UTP18, VCF1, VIPR1, VPS50, VRK1, VSTM2A, VTI1B, WASHC2C, WASHC4, WBP1, WDFY3, XPA, YIPF4, YWHAZ, YY1AP1, ZBED11, ZBTB38, ZBTB47, ZBTB7A, ZC3H13, ZC3H7A, ZCCHC10, ZDHHC16, ZDHHC8, ZFAND1, ZFYVE27, ZNF135, ZNF207, ZNF226, ZNF316, ZNF417, ZNF510, ZNF577, ZNF592, ZNF688, ZNF692, ZNF718, ZNF721, ZNF761, ZNF98, ZRANB2, ZSWIM8

Column: 401_2025_2901_MOESM2_ESM.xlsx-S22-Unnamed_1
Genes (82): AARS1, ACTL6B, AKIP1, ANKRD13D, AP3D1, ARFIP2, BEGAIN, C4B, CA7, CABP1, CCDC57, CDK5, CELF5, CLASP2, CLBA1, COMMD6, COPB1, CPEB3, DDX19B, DIMT1, DNM1, ELAVL3, EML2, EZH1, F3, FAM107A, FCGR3A, FMNL1, FUBP1, GGA1, GOLGA8N, GOLGA8O, GSTM4, GSTO2, HBA1, IARS1, KLHL12, KLRC2, KMT2E, LTAP1, MEF2A, NBPF26, NET1, NFX1, PDLIM2, PHF2, PLEKHA1, PLSCR1, PMM1, POMGNT1, PRCP, PSMB5, RABL2A, RAP1GAP, RASA4B, RASAL1, RASIP1, RNF170, ROGDI, SAT2, SERPINI1, SHANK1, SLC9A7, SLCO1C1, SMN2, SNRPC, STMN2, STYXL1, SULT1A2, TBC1D15, TBC1D17, TCFL5, TNXB, TPRN, TRIM37, TSLIG3C, TUBG1, UTP6, XRCC4, ZDHHC11, ZNF226, ZNF410

Column: 401_2025_2901_MOESM2_ESM.xlsx-S23-Unnamed_8
Genes (12): ARHGAP32, CHRM3, FARSB, MYL5, NAT14, NCKAP5L, PPP1R3F, PTP4A3, SLCO1C1, STMN2, TMEM125, ZBED11

Column: 401_2025_2901_MOESM2_ESM.xlsx-S25-Unnamed_8
Genes (10): ARHGAP32, FARSB, MYL5, NAT14, NCKAP5L, PPP1R3F, PTP4A3, SLCO1C1, STMN2, ZBED11

Column: 401_2025_2901_MOESM2_ESM.xlsx-S26-Unnamed_3
Genes (19): ADAM23, ARHGAP32, AUH, CHRM3, DLG3, DOCK3, FARSB, GRIP2, MYL5, NAT14, NCKAP5L, PLCH1, PLEKHA6, PPP1R3F, PTP4A3, PYROXD2, SLCO1C1, TMEM125, WDR17

Column: 401_2025_2901_MOESM2_ESM.xlsx-S30-Table_S30_In-silico_predicted_peptide_sequences_of_the_perfect_matches_splicing_alterations
Genes (16): AARS1, ACTL6B, ARHGAP32, CELF5, DNAJC12, ELAVL3, EPB41L1, GPSM2, HDGFL2, KCNQ2, KNDC1, PHF2, RAP1GAP, STMN2, TGFB3, TPGS2
